Paper: PMC5557892
Source: Rummagene, which extracts columns of genes from supplementary tables. Genes are given as human symbols even where the study used another organism, and not in the table's order.

Column: 41598_2017_7880_MOESM7_ESM.xls-Clusters_of_clusters_PH_5_3-GeneName
Caption: Supplementary Dataset 6
Genes (28): HNRNPA1, KCNK5, F3, CHD1, SERTAD3, HMGA2, THBS1, CD164, MCL1, KIAA0930, DCBLD2, TRIB1, SLC34A2, AHNAK, TMSB10, ACTB, SLC38A2, ANKRD33B, APLP2, VIM, CA2, PEG10, PLK2, TMBIM6, ZFHX3, INSIG1, PHLDB2, HSPA8

Column: 41598_2017_7880_MOESM5_ESM.xls-Sundermeier_de-orphanized_peaks-Gene_Abbreviation
Caption: Supplementary Dataset 4
Genes (112): FBXL5, TET2, AFF4, FAM168B, TMEM170B, SMARCA5, AGO2, HSP90AA1, RNMT, ADNP, KRAS, PIK3C2A, PCM1, HNRNPU, PNRC1, AKAP11, RDH10, HNRNPH2, BMPR2, MBD2, UBAP2, CNNM2, SMAD5, MRPS10, ZDHHC21, LMO4, DYRK2, NT5E, SHC1, PPP3R1, MAP1B, CADM1, XIAP, SSR1, PJA2, HSPA8, SLC25A22, PCNP, ATP13A3, PPP2CA, TP53INP1, CMTM4, DNAL1, DYNLL2, ABCA1, SBNO1, EDEM3, LNPEP, GNA13, CEP350, CLOCK, CLTC, TUT4, SLC4A7, MAP3K1, NLK, RO60, GALNT4, RNF11, ACTG1, EIF4G2, RAB1A, PNKD, LARP4B, L1CAM, DCBLD2, ZBTB20, USP8, SESN3, YOD1, ZFR, CAMTA1, HIPK2, GAPDH, NF1, DDX5, NDUFB2, ZFP36L2, KIF1B, SLC38A1, FARSA, STK35, MAPK8, CAMSAP1, SRSF6, GALNT10, RGS9BP, TNPO1, GADD45B, TNRC6B, TRIB2, BTBD7, MBNL2, HECA, PLCXD2, GNB1, GOT2, EMB, SLC35B1, SORT1, ATP5MC3, HIPK3, TPD52, ANP32E, TRIP11, LDLRAP1, SYPL1, FAM169A, BAZ2A, PPM1G, VLDLR, HNRNPF

Column: 41598_2017_Article_7880.nxml--Type
Caption: by miRNAs themselves3. ceRNAs were previously reported to regulate several miRNAs expressed in MDBK cells**2**  Previously described ceRNAs relating to the 50 most abundant miRNAs in MDBK cellsNon-codingCodingCNOT6LVAPAZEB2KRASHMGA2TGFBR3
Genes (6): VAPA, HMGA2, TGFBR3, ZEB2, CNOT6L, KRAS
